Gene lists read by software from the paper's tables and supplementary files (Rummagene). Names were converted to human gene symbols, whatever the organism studied; row order is not kept.

Genes (216): HSPA8 TGFBR3 ZEB1 PTCH1 XIAP BMP7 HDLBP ITM2C ANKRD13C HEG1 PPP2R2C FXR1 BHLHE41 CHN1 GHR SLCO4A1 CCPG1 THBS1 NEFL SMAD4 CXCR4 SMYD2 PLSCR4 RAB40B RFX5 NFKB1 IL6 PLOD1 LPAR3 ARLN HTRA1 CERK ASS1 PC MLLT11 NARF PIM1 CYBRD1 NAP1L3 ABHD3 LPCAT1 BIRC3 KLHL24 MCL1 FBLN1 HSPA4 TMSB15B GALNT10 NPR3 CTNND2 BCL2L1 IL6R ABCB1 SNAP25 CEMIP TNS3 MIB2 NDRG1 GAB1 AXL PDZD8 KIF11 SIAH1 SIDT2 PROM1 TP53INP1 SELENOM PGAP1 ACKR3 ADAMTS1 PTPRH SLC46A3 TUBB3 CCL2 HSP90AA1 WNT3 SEC14L1 CDH12 PRKD1 NRCAM SEC24D NIN AR EPAS1 PPARA PIERCE2 COL5A1 SCARA3 TWIST2 ROBO1 CREB3L2 FAS BIRC7 TGFB1 DBF4 LOX CCNE2 FRMD3 PIAS2 CRACD DAND5 S100A4 PYGL SYNE1 TTC14 CSPP1 STAT3 SERPINE2 CD24 HSPA5 LRP12 CLU NR2F1 LONP2 MAN1A1 ID2 SDC2 BNIP3L TUBB6 TMEM165 HSPB8 LAMB1 FSTL1 KLK4 CITED2 ABAT PGK1 GOSR2 EML1 MUC1 LTBP1 CRIPT FBN1 CXCL8 FERMT2 ZNF500 STAT1 TMEM45A GRK5 ATF3 CPLANE1 SERPINE1 SOX2 RPN2 ALDH1A1 IL4 NANOG WWTR1 TRIM9 MXRA7 CBLB SNAI1 TFDP2 GSPT2 PODXL TIMP2 TRAF5 PROS1 KLK2 IGFBP3 RHOBTB3 QSOX1 KLK3 TUBB2A SLC30A1 WDR19 POU5F1 BAX BCL2 BOK FOXC2 MIB1 BRCA2 ACOT9 SLC17A5 RGCC DYRK2 COL6A1 ABCC2 GEM DPP4 KLF9 TRAF1 CD44 PDLIM5 HSPB1 H2BC21 FASLG RBM24 SPINK1 IGF1R SMAD7 CDK19 MCAM SLC9D1 SCD5 NGFR STC1 AKT1 YPEL2 ATG9A GALNS FAT4 TRAF2 PSAP ABCG2 QKI BIRC2 SYDE1 SMAD9 TWIST1 H2AC19 TP53 ASPH PTPRM PMP22
Column: DataSheet_1.docx-2-Gene_Name
Caption: Hospital, Barts Health NHS, London, UK. Clinical characteristics for individual patients are shown in **Supplementary Table 1**  Click here for additional data file

Paper: PMC9885040
